Paper: PMC9823950
Source: Rummagene, which extracts columns of genes from supplementary tables. Genes are given as human symbols even where the study used another organism, and not in the table's order.

Column: molecules-28-00414.nxml--Drug
Caption: that exhibit high interaction scores with genes involved in Ewing sarcoma are displayed in **Table 2**  Pharmacogenomics analysis table showing associations of flavonoids with specific genes involved in Ewing sarcomaDaidzeinFOSLIFPIK3CGRACGPA1KaempferolNFKB2RELANFKB1RACGAP1GenisteinEPHA8PTGES3CCNA2TJP1CELQuercetinGABPAHSF1BaicaleinEGLN1Wogonin
Genes (15): CCNA2, CEL, EGLN1, EPHA8, FOS, GABPA, HSF1, LIF, NFKB1, NFKB2, PIK3CG, PTGES3, RACGAP1, RELA, TJP1
